Paper: PMC11253789
Gene lists read by software from the paper's tables and supplementary files (Rummagene). Names were converted to human gene symbols, whatever the organism studied; row order is not kept.

Column: 1984-3143-ar-21-2-e20230095.nxml-Table_5-Variables
Genes (5): IL10 IL17A IL2 IL4 IL6
